Gene lists read by software from the paper's tables and supplementary files (Rummagene). Names were converted to human gene symbols, whatever the organism studied; row order is not kept.

Genes (12): ARID2, AXL, CDKN2A, CDKN2B, ESR1, FBXW7, GNA13, KEAP1, KLHL6, LRP1B, PLCG2, PRSS8
Column: CRIONM2015-893694.nxml--Gene
Caption: suppressor proteins and a nonsense mutation in another tumor suppressor gene on chromosome 12q12 (**Table 1**)  Somatic genomic alterationsCDKN2ACDKN2BARID2AXLESR1FBXW7GNA13KEAP1KLHL6LRP1BPLCG2PRSS8

Paper: PMC4655020
